Paper: PMC11595273
Gene lists read by software from the paper's tables and supplementary files (Rummagene). Names were converted to human gene symbols, whatever the organism studied; row order is not kept.

Column: life-14-01356.nxml-Table_1-Diseases
Genes (18): AIPL1, CEP290, CRB1, CRX, GDF6, GUCY2D, IMPDH1, KCNJ13, LCA5, LRAT, NMNAT1, RD3, RDH12, RPE65, RPGRIP1, SPATA7, TULP1, USP45

Column: life-14-01356.nxml-Table_1-Gene
Genes (24): AIPL1, CABP4, CCT2, CEP290, CRB1, CRX, DTHD1, GUCY2D, IFT38, IMPDH1, IQCB1, KCNJ13, LCA5, LRAT, NMNAT1, OTX2, PRPH2, RD3, RDH12, RPE65, RPGRIP1, SPATA7, TULP1, USP45

Column: life-14-01356.nxml-Table_2-Genes
Genes (19): CABP4, CACNA1F, CACNA2D4, GNAT1, GNB3, GPR179, GRK1, GRM6, LRIT3, NYX, PDE6B, RDH5, RHO, RIMS2, RLBP1, RPE65, SAG, SLC24A1, TRPM1

Column: life-14-01356.nxml-Table_3-Gene
Genes (13): CEP290, CNGA1, GUCY2D, LCA5, MERTK, PDE6A, PDE6B, RHO, RLBP1, RPE65, RPGR, RS1, USH2A
